Source: Rummagene, which extracts columns of genes from supplementary tables. Genes are given as human symbols even where the study used another organism, and not in the table's order.

Genes (18): CXCL8, IL6, EPAS1, EGR3, TIMP1, CD24, PCDH10, RELB, VTCN1, TFF1, NAV2, SERPINA3, IL1B, CFB, TGFBR3, GPNMB, MAFB, PABPC4L
Column: 41598_2018_27210_MOESM2_ESM.xlsx-S1_PrimerSeq-Gene_name
Caption: < 0.05; FDR controlled in response to co-cultivation with adipocytes (Fig. 1a–c; Supplemental Tables **S2**)  Supplementary Tables

Genes (53): ANXA9, ZNF750, TGFA, PITX1, APOD, ISG20, KCNJ8, PCDH10, SLC7A5, AK4, KLK6, RGS22, DHRS2, MAFB, KRT6A, MGP, MXD1, ASS1, TFF3, PDZK1, ALDOC, TRMT2B, KRT13, DUSP5, CPE, LYPD1, TENT5C, BNIP3, ID2, PPFIA4, SEMA3B, NDRG1, HSPB8, EGR3, ANXA8L1, FHL2, KLK11, PFKFB4, PABPC4L, C1QTNF6, EEIG2, NAV2, CRABP1, TPR, KLK3, IGSF1, MTSS1, SERPINA3, GREB1, BOK, CD68, FAM178B, BHLHE40
Column: 41598_2018_27210_MOESM2_ESM.xlsx-S2_MCF7_2fold-Gene_symbol
Caption: < 0.05; FDR controlled in response to co-cultivation with adipocytes (Fig. 1a–c; Supplemental Tables **S2**)  Supplementary Tables

Genes (45): ACTA2, ABCC11, SOD3, GPNMB, DOK7, SULF1, ISG20, PNKD, TUBB2B, TFF3, PRAME, CDC20B, TIMP1, VTCN1, STMN3, SYTL4, TFF1, SYN1, KREMEN2, ALDH1A3, BMP4, FGFBP2, IRS1, CLIC6, OLFML2A, SCARA3, DLG2, TNNT1, CYP4X1, EPAS1, CCNO, ALDH3B2, TGFBR3, ABCC12, LFNG, FBXO32, CMTM7, P2RY2, S100A9, SLC16A3, SLC7A5, SAT1, HEY2, FOXJ1, CD24
Column: 41598_2018_27210_MOESM2_ESM.xlsx-S3_T47D_2fold-Gene_symbol
Caption: < 0.05; FDR controlled in response to co-cultivation with adipocytes (Fig. 1a–c; Supplemental Tables **S2**)  Supplementary Tables

Genes (26): LTB, CLDN7, GDF15, CXCL8, MGP, RASD1, CXCL2, CST1, PSG6, ICAM1, IL1B, KYNU, IL6, ID3, PTGS2, EGR1, NDRG1, IL1A, CSF2, CFB, MMP1, IL24, DUSP1, SPINK4, TNFSF10, STC1
Column: 41598_2018_27210_MOESM2_ESM.xlsx-S4_MDA231_2fold-Gene_symbol
Caption: < 0.05; FDR controlled in response to co-cultivation with adipocytes (Fig. 1a–c; Supplemental Tables **S2**)  Supplementary Tables

Paper: PMC6013441
